Paper: PMC12698746
Gene lists read by software from the paper's tables and supplementary files (Rummagene). Names were converted to human gene symbols, whatever the organism studied; row order is not kept.

Column: 13402_2025_Article_1125.nxml-Table_2-Gene
Genes (10): EFCAB10, ESCO1, HIF1A, MAPK6, MET, MYO7B, NMRK2, NR1D1, REV3L, VPS18
